Paper: PMC8283930
Gene lists read by software from the paper's tables and supplementary files (Rummagene). Names were converted to human gene symbols, whatever the organism studied; row order is not kept.

Column: 12967_2021_2982_MOESM1_ESM.docx-0-Table_S1_The_list_of_genes_in_DNA-based_NGS_panel
Caption: capture DNA fragments to detect SNV/Indel, copy number variation and gene fusions (Additional file **1**)  Additional file 1: Table S1. The list of genes in DNA-based NGS panel
Genes (28): ABL1, AKT1, ALK, ARAF, BRCA1, BRCA2, CDH1, CDK6, CTNNB1, ERBB3, ESR1, FGFR3, FLT3, HRAS, JAK2, JAK3, MAP2K1, MAPK1, MSH2, MYCN, NF1, NTRK2, PDGFRA, PIK3CA, RAF1, SMAD4, TP53, VEGFA

Column: 12967_2021_2982_MOESM1_ESM.docx-0-Table_S1_The_list_of_genes_in_DNA-based_NGS_panel_1
Caption: capture DNA fragments to detect SNV/Indel, copy number variation and gene fusions (Additional file **1**)  Additional file 1: Table S1. The list of genes in DNA-based NGS panel
Genes (27): AKT1, ALK, ARID1A, BRAF, BRCA2, CCND1, CDK12, DDR2, ESR1, EZH2, FLT3, HRAS, IDH1, KIT, MAPK1, MDM2, MSH6, NF2, NRAS, NRG1, NTRK3, PDGFRB, PMS2, RAF1, RB1, SMARCB1, TSC1

Column: 12967_2021_2982_MOESM1_ESM.docx-0-Table_S1_The_list_of_genes_in_DNA-based_NGS_panel_2
Caption: capture DNA fragments to detect SNV/Indel, copy number variation and gene fusions (Additional file **1**)  Additional file 1: Table S1. The list of genes in DNA-based NGS panel
Genes (25): ALK, AR, ATM, BTK, CD274, CDK4, EGFR, EZH2, FGFR1, GNA11, IDH2, JAK2, KRAS, MDM2, MET, MTOR, NFE2L2, NTRK1, PDCD1LG2, PTCH1, RAF1, RET, RHOA, SMO, TSC2

Column: 12967_2021_2982_MOESM1_ESM.docx-0-Table_S1_The_list_of_genes_in_DNA-based_NGS_panel_3
Caption: capture DNA fragments to detect SNV/Indel, copy number variation and gene fusions (Additional file **1**)  Additional file 1: Table S1. The list of genes in DNA-based NGS panel
Genes (26): APC, BCL2L11, BRAF, CCND1, CDK12, CDK6, EPCAM, ERBB2, FGFR1, FGFR2, GNAQ, JAK1, KIT, MAP2K1, MET, MLH1, MYC, NRAS, NTRK2, PDGFRA, PTEN, RET, RHOA, ROS1, STK11, VEGFA

Column: 12967_2021_2982_MOESM1_ESM.docx-0-Table_S1_The_list_of_genes_in_DNA-based_NGS_panel_4
Caption: capture DNA fragments to detect SNV/Indel, copy number variation and gene fusions (Additional file **1**)  Additional file 1: Table S1. The list of genes in DNA-based NGS panel
Genes (25): AR, BRAF, BRCA1, CD274, CDK4, CDKN2A, ERBB2, ERBB3, FGFR2, FGFR3, GNAS, JAK2, KRAS, MAP2K2, MPL, MYC, MYCN, NTRK1, NTRK3, PDGFRB, PTPN11, ROS1, SMO, TERT, VHL
